Source: Rummagene, which extracts columns of genes from supplementary tables. Genes are given as human symbols even where the study used another organism, and not in the table's order.

Genes (12): NFKBID NFKBIE RELA NFKB1 NFKBIL1 CHUK NFKBIZ NFKB2 BCL3 NFKBIB NFKBIA IKBKG
Column: oncotarget-08-7315-s002.xlsx-Sheet1-Symbol
Caption: analysis of NGS data as determined in previous studies [19] and Materials and Methods (**Supplementary Table 1**)

Genes (51): ICOS PTGIS TGM1 CD40LG SPP1 CCR5 BTK PTHLH NFKBIZ GSTP1 THBS1 EGR1 CCL22 IL2RA ALOX5 TIFA BDNF LCN2 CD38 UCP2 LGALS3 CR2 CD3G CCL2 VIM FN1 IL6R IL6 TNFRSF1B CCR7 CXCL5 PSMB9 MX1 INHBA C3 S100A4 C4A TNC TFF3 CD80 IL1RN FCER2 COL1A2 IGFBP1 LBP IL11 AGT CD44 CCL19 OLR1 CCL20
Column: oncotarget-08-7315-s004.xlsx-Sheet1-Symbol
Caption: aged kidneys, suggesting the importance of NF-κB and of inflammation in the aging process (**Supplementary Table 3**)

Genes (347): LCN2 IL12B AGER GUCY1A2 ABCB9 CALCB CD40LG CD40 SUPV3L1 PIM1 IRF2 FGF8 BTK KRT15 G6PC1 CCL1 AQP4 CCL20 SKP2 MX1 ADORA2A GATA3 CDKN1A GRM2 TNFRSF1B CXCL5 PLCD1 IGFBP1 FCER2 SLC16A1 LGALS3 IL15 PTGS2 PDGFB SLC3A2 CCND1 SCNN1A NOD2 NPY1R DCTN4 UPK1B CASP4 IL6R SPI1 ABCB4 VPS53 PSMB9 F8 PTGDS PTHLH FCGRT IER3 CD83 F3 NFKB1 KISS1 MUC2 BCL3 IL2RA FABP6 DIO2 COL1A2 IL27 HIF1A HMGN1 PSME1 CCL28 CD44 TNFSF10 DMP1 STAT5A APOC3 RACK1 NOX1 C3 DEFB4A TLR2 CCL22 XDH HGF TNFSF13B ATP1A2 ASS1 BACE1 TNC ARFRP1 FAS POMC CCND2 KRT5 FTH1 TACR1 IL12A OLR1 ST6GAL1 BCL2L1 REL CCL19 PSME2 YY1 TGM2 PRF1 NUAK2 AKR1C1 IER2 CTSL SH3BGRL GCNT1 NOS1 IRF1 ANGPT1 HAS1 CHI3L1 WT1 IL11 MYC EGFR HBZ CD3G MADCAM1 CIDEA PTPN1 IGFBP2 BCL2 SELP CCL17 SLC11A2 CXCL9 PRKACA EPHA1 B2M SDC4 HAMP HOXA9 CLDN2 CCL4 ADORA1 CSF2 PAFAH2 SELE ICOS AMACR PTX3 TNFSF15 OPRD1 LTF MMP3 CTSB THBS2 APOD HMOX1 GAD1 ADRA2B TAP1 CDK6 INHBA KCNK5 BMI1 CD274 TFF3 S100A6 REV3L CCR5 BAX VIM ALOX5 CYP2E1 MTHFR KLF10 TF CCR7 E2F3 TERT ABCC6 HBE1 GCLC DPYD IDO1 CD86 IFNG PLAU BDKRB1 LEF1 TNFRSF9 ENO2 PRL SLC6A6 CAV1 AFP SAT1 CCL5 PENK HSD11B2 GSTP1 NRG1 ALOX12 UPP1 G6PD SNAI1 GADD45B TWIST1 UCP2 PTGES ABCG8 BLNK IL6 JUNB LBP BCL2L11 LTB CYP19A1 PRKCD OPN1SW IL1B KITLG LTA WNT10B C4A CCL2 IRF4 RAG1 CFB ERBB2 ELF3 TREM1 NQO1 CSF1 PDYN CDX1 OXTR SERPINA1 IL10 ENG ABCA1 GNAI2 EGR1 TGM1 MYOZ1 HPSE TIFA CFLAR CR2 PTGIS PGR CD48 SENP2 CXCL3 IRF7 CSF3 FASLG CCND3 GRIN1 TNF SPP1 MMP9 VEGFC HSP90AA1 RIPK2 IFI44L SELENOS GZMB TFEC ORM1 TNFAIP2 BGN PTEN APOBEC2 RAG2 PYCARD AMH CD80 ABCG5 CXCL11 TP53 ADAM19 BNIP3 S100A4 GJB1 AGT LAMB2 FSTL3 XIAP PAX8 AICDA SPATA19 BMP2 ART1 PTAFR TLR9 MBP SERPINE2 MT3 NR3C1 CEBPD FOS TNIP1 NFKB2 CYP7B1 OPRM1 PPP5C DNASE1L2 NFKBIZ BRCA2 IL1A IL13 MAP4K1 SOD2 SOX9 EBI3 TFPI2 IL1RN HSD17B8 IL2 NFKBIA PTPN13 PDE7A THBS1 IL23A DUSP1 IL9 BMP4 IFNB1 PGK1 MYLK PTS EDN1 MDK ST8SIA1 F11R BDNF APOE SOD1 TRAF2 EPO LIPG CXCL1 CCL3 S100A10 NR4A2 CXCL10 TRPC1 GRIN2A CD38 FN1 CREB3 PIK3CA NFKBIE
Column: oncotarget-08-7315-s003.xlsx-Sheet1-Symbol
Caption: in young and old male Sprague Dawley (SD) rat kidneys (Q value < 0.05, **Supplementary Table 2**)

Paper: PMC5352323
